Gene lists read by software from the paper's tables and supplementary files (Rummagene). Names were converted to human gene symbols, whatever the organism studied; row order is not kept.

Genes (5): SPANXB1, SPAG9, PRSS50, MAGEC2, CT45A1
Column: 41420_2021_Article_482.nxml--Gene
Caption: stem-like cells, escalating tumorigenesis, invasion, and metastasis22. Some of these studies listed in Table **1**  CTAs promote EMT in neoplasms of different originSPANXB1SPANX-A/C/D and CTAG2TSP50CT45A1MAGEC2SPAG9PIWIL1 (HIWI)PIWIL2 (HILI)SSX

Paper: PMC8106676
